Gene lists read by software from the paper's tables and supplementary files (Rummagene). Names were converted to human gene symbols, whatever the organism studied; row order is not kept.

Genes (531): PCDHA12, CTSC, FGFBP3, NUPR1, CHD5, LRP4, LRRK2, C1orf226, MOXD1, MMP15, SAMD12, F2R, NEURL1, EXTL1, NRXN2, RAB20, ITIH4, SLC39A4, SP9, CELF5, KCNC3, COL8A1, TRIB3, CD1D, USH1G, GUCY1A1, PCDHA5, CNKSR2, TGM1, DSCAML1, PLD5, IFI27L2, PDGFRA, RTN1, APOL6, TBC1D10C, HLA-DRB1, ITGB4, INAVA, INHBA, MGAT3, FBXW7, PCDHA7, SHANK2, GALNT18, LINGO1, GNA15, ELAPOR2, TPBGL, BDH1, WNT11, ZNF750, NELL2, FGF9, ABLIM1, ANO3, RETREG1, NAP1L3, TNNT1, CFI, PSAT1, SIGLEC10, CCN4, ROBO3, KCNK1, CA12, LIMCH1, PLTP, COL5A3, ALDH1L2, LHX5, TNC, DEPP1, COX6A2, TMEM44, LRFN3, CYP39A1, FYN, KCNT1, AXIN2, FMO5, LMO7, GSTM5, REEP2, CACNA1A, BCAT1, CABLES1, PCDHA4, ABCG1, TLR5, EMILIN1, PELI3, SP6, NPAS4, PTPN18, TMEM215, IL17RE, SLC7A3, ADAMTSL2, SLC16A5, PAPPA2, CDH26, LTB4R, CYP7B1, ST14, PCDHA3, GPSM3, TGFBI, MEIS3, SERPINE2, RASL11A, LIF, SH3YL1, PRRX2, GMPR, SAA2, PLCXD2, CPXM1, HOXB4, AIF1L, SLC43A3, ST6GALNAC2, CISH, WNT2B, SLC7A5, BGLAP, LGI4, ALDH1A2, CALHM5, NHSL2, NT5E, COL4A3, HLX, IGFBP5, NKX2-8, GLDC, ACVR1B, CRABP2, TMEM176A, ACP3, NECTIN4, ZDHHC2, GBP2, ITGB5, HEXIM2, KIF21B, FMO2, CYFIP2, ICA1L, DSP, ADM2, ACTN3, TMEM138, BFSP2, TCAF2, EPHA1, IRF6, SULF2, RYR3, COL11A1, CPNE7, PLXDC2, DLX2, VAT1L, NOS1AP, ID2, DCLK3, IGSF9B, TEK, AKR1B1, SCARB2, PRPH, CPQ, MAP7D2, EPB41L3, FRAS1, LAMC3, TMEM196, MEDAG, NOTCH3, PLS1, PROS1, AARD, CDH13, GRIA4, GPX3, DAPK2, CD109, ADAM33, ALX4, EVPL, PRDM6, COLQ, TBX20, HDDC3, KCNJ4, POU3F1, STBD1, CASQ2, SLIT2, GDF15, CTH, SLFN13, ENTREP1, HLA-B, PID1, EEF1A2, NECTIN1, NETO1, PPP2R2C, UCP2, ADGRG6, ESR1, WDR86, PMEPA1, MMRN1, TAFA2, CD44, WASF3, IL15, CYP4F22, CCDC68, NPL, P2RX3, KRT8, MT1H, NALCN, SEC16B, NPAS3, CPLX2, TTC9, BMF, CTNND2, SERPINA3, MMP2, REM1, GPC4, SPSB1, CORO2A, STC2, ZNF845, MS4A10, KCNA7, CTSH, AVPR1A, LIN28B, PAK6, LTB4R2, SPOCK2, MYLK, CRISPLD2, TENM4, MAMDC2, STC1, NOG, ELL3, DPP6, KRT80, IL16, ANKS1B, ALDOC, PNLDC1, B4GALNT2, GJB3, PM20D2, FBLN5, VSTM5, AVIL, STOX2, ELN, CUX2, IGLON5, PIERCE1, HOXB2, CLDN15, PITPNC1, GAL3ST2, PCDHAC1, TUBA4A, PPFIBP2, FGF5, RFTN2, SNRPN, CNRIP1, ANGPTL2, TGFBR3, ZFP36L2, PLEKHA6, SMPDL3A, SRPX, HMCN2, CAMK4, PEX5L, GSTA3, ARHGAP24, GPC1, SNAI3, SYNPO2, RBM20, MFAP5, SERPINF1, LRRC3, FADS6, SEMA3C, LIN7A, MAP1B, FGL2, MORN4, PLEK2, ADGRB1, COL4A6, DUSP8, SCUBE3, PTPRB, ASIC1, COXFA4L2, DOCK10, MTCL1, APOE, VSTM2A, THPO, NIBAN1, PRDM8, SLC9A9, LRATD2, LRP3, GALNT14, DLK2, SH2D4A, SLC17A9, CYP1B1, P2RY6, VNN1, FAM234B, INKA2, CCND1, FGF8, DAAM2, CADM1, TLE2, HCN4, NPR2, ST3GAL1, GATA2, PDK4, DGKA, COL12A1, SSC5D, NCAM1, TACSTD2, WNT9A, KRT18, NRN1, MGLL, APOL2, ITIH5, PCDH19, ITGA6, CPE, BHLHA15, BMP3, SYCE1, FDXR, PLEK, RIPK4, NIPAL4, RNF152, RPRM, CCND2, NOVA1, FGF10, FGF18, UGT1A1, ANK2, RIPOR2, SLC16A2, INSYN2A, RHOBTB1, ALCAM, STRIP2, PCOLCE2, NFATC2, STRA6, FXYD1, PCDHA1, HOXB3, SEMA3B, PYCARD, TEX15, CTHRC1, SVOP, FLT1, MDM2, MAOA, WNT3, ACOT2, TMEM117, GLCE, GBX2, PCDHA9, CASTOR1, LRRTM1, KLRG2, PKD1L2, SYTL1, NKX2-3, ANGPTL4, SYN2, FOXC2, UGT1A4, PCDHA13, CNTN2, PDGFRL, LHFPL2, DLX3, TNFRSF18, MATN4, NDRG2, ARHGEF3, TMEM37, ERFE, RBKS, BMPR1B, ADRB2, P2RX7, RASSF4, BST1, PDE3A, ATG9B, ACSS3, SPACA3, PIANP, NRGN, ADAM23, HOATZ, PADI3, LBP, CDKL2, AQP1, IGSF3, FGF21, SLC2A13, CAPN6, SELENOP, UGT1A6, NFATC1, PRKAA2, EHD3, LRATD1, LTBP1, SHISAL2B, SOSTDC1, TMEM125, KLK10, CGREF1, AASS, NKX6-2, SNTG1, PPL, CXCL14, LTK, FAXC, CUBN, PCDH17, MERTK, IDUA, HS3ST6, FAM110C, SUSD2, TGM2, MDK, GRM8, PERP, SLC37A2, PCSK6, VAX2, NXPH1, DHRS9, PRRG4, ARHGAP45, COL15A1, CSGALNACT1, MAB21L2, ME3, RUNX1T1, ABCC10, STON2, PARM1, ENG, SNURF, PPP1R16B, CEND1, ROM1, GRHL3, PDE2A, PADI1, COL18A1, INSYN1, PCDHA11, AMN, RIMS2, SDK1, FZD10, RASGRP3, UGT1A3, PGF, PDIA5, ST6GAL1, PCDHA6, HSPB7, MGP, GGT5, MREG, LGALS2, TMEM178A, PRR15, MAP2, FAM131B, SORBS2, BNIP3, LRP2, KIF26B, TMOD2, RAB39B, ANKRD1, MATN2, VSTM4, SLC2A3, IL6, SLC4A4, PGAM2
Column: pone.0159710.s006.xlsx-Table_S1-TABLE_S1_Genes_2-fold_dysregulated_between_Tgfbr3_and_Tgfbr3-_-_epicardial_cells_after_VEH_incubation
Caption: cells incubated with VEH (604), TGFβ1 (515), TGFβ2 (553), or BMP2 (632) (Fig 4A; **S1**)  Genes >2-fold dysregulated between Tgfbr3+/+ and Tgfbr3-/- epicardial cells after VEH incubation.Genes identified as being >2-fold differentially regulated between Tgfbr3+/+ or Tgfbr3-/- epicardial cells incubated with VEH. Genes listed in descending order of significance for each of 2 biological replicates. For each gene, p-value, location in cell, and function are listed.(XLSX)  Click here for additional data file

Genes (481): ELAPOR2, GDF15, MDM4, HCK, DPP4, AVPR1A, MYLK3, MMP3, PDLIM4, IHO1, NOCT, MAB21L2, PPM1N, IL13RA1, RASL11B, LCE1B, PCDH9, SNTG2, SEMA7A, LIN28B, TMEM215, FOSB, STEAP4, RAB27B, WNT3, LPAR1, MME, ST3GAL1, PRDM16, TBX1, RAB40B, SPRY2, PCOLCE2, LOXL4, BMPR1B, SH3BGR, CCDC68, DES, PRSS56, LSP1, ICAM5, SLC7A5, PRSS12, MGST1, NAPRT, CORO2A, ZNF764, WASF3, TF, CFI, CTNND2, ABTB3, EHD3, TCF21, SLFN13, PTPRB, SMTNL2, ECRG4, NRGN, FAXC, ARHGAP45, FLT1, NPAS1, MMRN2, LMO7, MFAP2, LAMC2, MTUS2, RHOV, RAP1GAP2, IGDCC4, CLDN15, CADM1, RIMS1, ITGBL1, PKP1, NFATC1, MYLK, SEMA6D, RGS3, SP6, SYCE1, KIF1A, OAS3, C6orf132, KCNQ5, PRDM6, EPS8, PDE2A, GNAI1, CAMK2N1, NKD2, RGS20, COL4A3, CPXM1, B4GALNT1, GARIN1B, NR1H4, MFAP3L, PRPH, GBX2, KCNC3, FAM234B, CNKSR3, EZR, LIMCH1, MAF, ID1, SDC3, REC8, CDKN1C, MTSS1, ACVR1B, CFH, ENTPD4, ZNF575, NLRC3, CILP2, ARHGAP20, FAM163B, ABCB11, ADAM33, FAM89A, NPR2, RBM47, CXADR, FCHO1, ZNF697, TFRC, SPP1, VEGFC, ZFHX4, IL36R, POU3F3, DLX2, ACSBG1, SH2D5, GMPR, SNTG1, PYCARD, CHD5, PLCG2, TMEM132C, IL6, EREG, FEV, DDC, ANGPTL7, C1orf115, ALOX12, TUBA8, MAN1C1, HECW2, SOX11, KCNS3, SCARB2, NXPH1, TNFRSF11B, GPR88, GATM, DRC12, PDGFRA, SYNPO2, SNCAIP, C1S, PCDH17, RAB39B, PM20D1, HOXB4, PPL, OLFM2, UCP2, SLC43A3, PAX3, STBD1, TMEFF2, SOD3, PROSER2, RETREG1, CGNL1, FERMT1, ARHGAP22, NPL, MAP3K7CL, RAB37, LRRK2, MAP7, SFRP1, LCP1, VEGFD, MAP2, ATOH8, COL7A1, GBP2, THBD, CLU, FOLR1, ACAN, FAM163A, NFATC2, ZDHHC14, PLD5, MGP, CTSC, GPSM3, RASL11A, CTSW, HLA-DQB1, GALNT17, FGF5, HAL, IGFBP6, DKKL1, ALCAM, SH2D4A, HOXB2, FRMD4B, SLC4A4, ANGEL1, APOE, HSD11B1, SV2A, ANGPTL4, ANTXR1, LAMA2, SEMA3G, B3GNT5, PLXNA4, CCDC141, TAF5, AASS, TLR5, IL4R, SYT13, PDZD2, ADGRB1, KDM6A, XDH, NEU3, MAP7D2, GPR153, BEGAIN, INSL3, SEMA5A, CPQ, TNFAIP3, PPP2R2C, SLIT3, MEIG1, GALNT9, FAM110C, FMOD, ITGA6, ZNF608, MMP19, CACNA1A, TRANK1, FAM43B, KRT18, H2BC13, GAS7, DPEP1, LTBP1, WNT7A, SCT, BCL3, RADIL, MMP16, TLR4, WSCD1, AUTS2, AKAP12, INPP5D, EN1, FZD10, RAP1GAP, PPP1R16B, S100A4, MATN4, GGCT, ADAMTS14, CPNE7, CSGALNACT1, DPF1, CDYL2, FADS6, TBX4, MDGA1, CNRIP1, RBM20, STAP2, POU4F3, PLEK, MEIS3, ANTXRL, TNNT2, CEMIP, AMER2, DAAM2, IRF6, DGKI, RASGEF1A, WNT7B, VCAN, PCDH10, KCNK1, SPRR2G, NDRG1, RHBDL2, DENND5B, DCN, ENG, PEX5L, HLX, FRMPD1, FAM20A, FAM81A, SLC2A5, AHR, GGT5, ETNK2, ASPNAT, BCAT1, FSTL3, STAC, CMKLR1, LCE1E, ATP2A3, NECAB1, FAT2, TGFBR3, ID3, C3, GUCY1A1, CCL17, FGF10, RIMS2, GPNMB, KLHL30, GRM8, SNURF, NPR1, AMN, ST6GAL1, COXFA4L2, ANKRD1, GAP43, CEBPD, MSRB2, SMPDL3A, PAK6, SVEP1, RUNX1T1, BCAP29, THRB, B4GALNT2, H6PD, PNLDC1, GRID2, TLL1, BNIP3, SHISAL2B, FOXL2, KRT80, MYH14, HDDC3, MAP3K13, MANSC1, LRRN4, VAX2, OTUD7A, SLC38A4, PLCL2, CSF3, EPB41L3, PIANP, TGFBI, ELN, RAB6B, AMDHD1, SHC3, ALX4, VTCN1, OLR1, KCNT1, EMILIN1, BMF, MEGF6, MMP15, STOX2, MECOM, TNIK, CLCN5, ANKRD34A, TMEM176B, IGFBP4, PARM1, COX7A1, SERPINA3, GALNT18, SMOC2, ADAM12, EPB41L1, INPPL1, SFRP2, SNRPN, JAK3, ADAMTSL2, PLCXD2, CPE, OTUD1, RORC, ITGA7, LRCH2, GNAL, FGF2, IGLON5, UNCX, MPP1, RGS16, EVA1B, SELENOP, HLA-B, TNFRSF19, IVL, PRR15, PNMA8B, DSCAML1, CMYA5, H1-3, RBM46, MOB4, CYP46A1, VSTM2A, HOXB3, ZDHHC2, FAM180A, CNTFR, DSP, PPP2R2B, NUP210, SMAD9, NPR3, ARTN, HOXD4, NID2, GLIS3, TEX15, PTN, ANKRD33B, TACSTD2, BHLHE41, ATP1B1, RASD1, CRLF2, OLFML3, CD1D, LURAP1L, SAA2, TMEM108, COL5A3, SORCS2, TNC, TSPAN18, SOX13, CISH, TEK, CGREF1, RNF152, COL9A2, KRT8, EXOC3L2, LRTM2, FGL2, COL2A1, PDE3A, ST8SIA2, SLC39A4, GLI1, SYNGR1, GAS1
Column: pone.0159710.s008.xlsx-Table_S3-TABLE_S3_Genes_2-fold_dysregulated_between_Tgfbr3_and_Tgfbr3-_-_epicardial_cells_after_TGFβ2_incubation
Caption: Genes >2-fold dysregulated between Tgfbr3+/+ and Tgfbr3-/- epicardial cells after TGFβ2 incubation.Genes identified as being >2-fold differentially regulated between Tgfbr3+/+ or Tgfbr3-/- epicardial cells incubated with TGFβ2. Genes listed in descending order of significance for each of 2 biological replicates. For each gene, p-value, location in cell, and function are listed.(XLSX)  Click here for additional data file

Genes (553): CHST7, ANKS1B, MAMDC2, B4GALNT2, ELMO1, LMO7, IL6, KANK3, MYLK, ARHGAP32, ATP5ME, SOX13, ZKSCAN2, P2RX7, NDUFC2, INPPL1, FAM13C, SCUBE3, APOE, HLA-B, ATG9B, HYAL1, PIERCE1, ANKRD35, UGT1A3, MDK, DYNLT3, NOD1, BCL3, AUTS2, VNN1, CSGALNACT1, HOXB4, CNKSR3, PDIA5, ARHGAP24, ALDH1A2, LRRC3, NECTIN4, LMOD1, MT1H, SMIM26, ACVR1B, HIVEP3, ZFP36L2, NOS1AP, PRDM8, CDH26, VSTM2A, SVOP, PIEZO2, BMF, MESP2, SLC16A5, NOG, SLC37A2, HEBP2, PLD5, PLCXD2, P2RX3, ACSS3, COL11A1, CYFIP2, MYH14, PAK6, CALHM5, CLU, RBM20, COL5A3, SHANK2, ATP5F1E, IMMP1L, PPL, DES, UGT1A4, ATP1B1, DENND4B, HOXD4, ABCC10, STBD1, NRIP1, IL1R1, NFATC1, FAM124A, RPS29, FGFBP3, PID1, LAMC2, PITPNM3, CD109, TSHR, SLC7A3, SLFN13, MTHFS, HOXB2, ACER3, C16orf89, CCDC8, GAL3ST2, PDE2A, HOXB3, EVA1C, ARHGAP45, NT5E, SEMA3E, MATN2, FSTL3, CCBE1, CUX2, HLX, PRKAA2, FAM234B, SAPCD1, RORC, TPD52, CILP2, LTBP1, PTPRB, TPBGL, RASGRP3, SHISA4, PDK4, VAMP5, GSTM5, CTSH, PKDCC, GFRA2, NOTCH3, BBS1, CMYA5, C1orf115, SLC17A9, AR, TEX15, METRNL, MDM2, C19orf33, TMEM215, FMO2, FOSB, RTN1, EPAS1, MMP10, ZNF503, NPAS4, GBP2, CADM1, ABCB1, ITGB4, FDXR, PRR15, ZNF521, LTO1, FKBP1B, NR4A1, DUSP15, ITGB1, CTSC, PPARGC1B, ST3GAL1, TCAF2, PIANP, HTRA1, ALOX5, RCOR2, CTH, ELAPOR2, PLCD4, LEFTY1, RAI2, IGFBP5, CTNND2, ERFE, DAPK2, MEIS3, SLC25A40, SHANK3, NIBAN3, MREG, TMEM196, PARM1, NRXN2, SAA2, POLR3K, BDH1, CABLES1, RAP1GAP2, VWA7, SLC40A1, TMEFF2, LIN7A, STEAP4, NETO2, HLA-DRB1, FLI1, PPP2R2C, PEX5L, MMP15, DHRS9, IGLON5, WNT9A, FGF5, AQP1, SIGLEC10, ABHD15, EVPL, DAAM2, H2AC7, NLGN2, LGALS1, DKKL1, CPE, XDH, SDC3, TAFA2, PTPRZ1, EGFL8, H6PD, CYP4F22, SH2D4A, ALDOC, SYNE2, CPQ, FAXC, ITGA6, PEG10, GCLM, DCXR, S1PR3, CDH23, TGM1, C3, RANBP17, TULP4, GLCE, PI4K2B, MERTK, CRABP2, BMP4, ABCG1, AKR1B1, RIPK4, USP25, H2AC20, NTN4, SELENOP, LEFTY2, CNKSR1, TSPAN12, CHD6, TRIB1, PRKCB, CHD5, SEZ6L, INKA2, TRIM7, PLTP, MFAP5, TGM2, ACTN3, INHBA, SLC39A4, GNA15, LRATD1, FGL2, CCND1, ANKRD1, OSGIN1, ACOT11, LGALS2, GPR146, GPC4, SCN4B, PRDM6, LRP3, SNAI3, FXYD1, ITPRID2, GJB3, KCNC3, PDZD2, IGSF3, AMN, SYNPO2, CNIH2, HLF, CTHRC1, PET100, CENPF, EPB41L3, IL17RE, GRHL3, SCN3B, B3GALT1, ADRB3, CGREF1, SEMA6D, FZD10, DGKA, PIGF, CST9L, RPL22L1, TTLL9, SERPINF1, NPR2, STXBP6, WASF3, PROS1, COL9A2, CA12, MKI67, RASSF4, LTB4R, SPOCK2, RHOBTB1, SLC2A9, ENHO, FBXW9, STOX2, CCNO, TMEM37, ANTXR1, RPS18, ACP3, RASL11A, REM1, P4HA3, ADAM33, MATN4, UGT1A1, COL18A1, LINGO1, ARHGEF3, SORBS2, ALPL, ARF6, WNT3, CYBA, GPX3, TNFRSF18, RGS16, TUBA4A, EHD3, PLEKHN1, GSTT1, RAPGEFL1, NDUFB6, SCD, STRA6, GDF15, PNLDC1, TRPS1, ISG15, STC1, CELF5, PLEK, TGFBR3, SCN1B, CRIP1, RIMS2, SPEF1, SLC16A2, DSCAML1, SH3PXD2B, PTGR1, SDC1, PITPNC1, SERPINB9, SLC48A1, ST6GAL1, FBXO25, COX17, PCOLCE2, IL36R, GGT5, GSTA3, POSTN, IL16, SYCE1, USH1G, PERP, SARDH, CDH13, GLIPR2, B4GALNT1, HAS1, ADGRB1, KLRG2, CISH, RNF39, GCLC, CNRIP1, KCNJ4, CDKL2, HDDC3, SRRM4, TSPAN8, SRPX, FOXP2, CDO1, PSTPIP1, PTGS1, ANGPTL4, PYCARD, PDGFRL, DLX2, AVPR1A, PLEK2, PRPH, RPS2, SERPINE2, SERPINI1, EIF4G3, LTB4R2, NR4A3, TSHZ3, C1orf226, SEC14L5, HCN4, ITGB5, HSDL2, SUSD2, SERPING1, SIVA1, BCAT1, H2BC3, NPR1, EIF2S3, CKM, CDC42BPG, RARRES2, CHRDL1, CCN4, CFI, STK11IP, STING1, FAM110C, SLC29A4, PCDHAC2, AIF1L, FLT1, SPR, GLRX5, UCHL1, MS4A10, GALNT18, PGAM2, KRT8, MGLL, HPRT1, SYTL1, SLC43A3, PCDH17, ARHGEF4, SYN2, CYP1B1, RLN1, CAPN6, TM4SF1, GBP5, CACNA1A, H1-1, HCK, NIPAL4, SP9, UGT1A6, UCP2, CD80, EFNA3, TEK, NKX2-8, KALRN, MRPS14, SFRP1, EXOC3L2, ALX4, ATXN7L1, TRIB3, NXPH1, ANGPTL2, TMTC1, PDGFRA, LIMCH1, CDKN2A, EMILIN1, GUCY1A1, PPP1R16B, NDUFA13, VCAN, COX6A2, NDUFA1, MGP, ST14, NRP2, INHBB, HS3ST6, PMEPA1, PLEKHA6, BFSP2, ENTREP1, CLDN15, LAYN, ELN, WNT11, AMOT, BICC1, REEP2, CXXC4, FGF10, SH3YL1, ENTPD4, CEND1, GALNT14, CORO2A, TGFBI, PRR7, TNC, INPP5A, DOCK10, HMCN2, RETREG1, PDE3A, SLC2A13, PRRG4, FADS6, DSP, NDRG1, VAT1L, MMP2, ANXA11, NRN1, SP6, PPP2R3C, RPRM, MEDAG, SOSTDC1, BTBD6, DRD4, INSYN1, MGAT3, MAOA, COX6B2, ITGB8, EFS, NECTIN1, FMNL1, MAB21L2, SPSB1, TMEM125, GLDC, IDUA, EGR2, ZFP36
Column: pone.0159710.s009.xlsx-Table_S4-TABLE_S4_Genes_2-fold_dysregulated_between_Tgfbr3_and_Tgfbr3-_-_epicardial_cells_after_BMP2_incubation
Caption: cells incubated with VEH (604), TGFβ1 (515), TGFβ2 (553), or BMP2 (632) (Fig 4A; S1–**S4**)  Genes >2-fold dysregulated between Tgfbr3+/+ and Tgfbr3-/- epicardial cells after BMP2 incubation.Genes identified as being >2-fold differentially regulated between Tgfbr3+/+ or Tgfbr3-/- epicardial cells incubated with BMP2. Genes listed in descending order of significance for each of 2 biological replicates. For each gene, p-value, location in cell, and function are listed.(XLSX)  Click here for additional data file

Genes (445): SEZ6L, PAQR8, ELN, DES, CTSC, PDE2A, CGREF1, REM1, OLFML3, IL4R, MAP3K7CL, IGF2BP3, SLC2A13, REC8, FOXL1, COXFA4L2, ARTN, ALOX12, GALNT9, ANKRD1, TNFRSF19, FERMT1, UCP2, ANKRD65, BMF, AHR, LRRN4, NKD2, LPL, LHX5, SMOC2, ZBTB8B, PPP1R16B, PHACTR2, MAP7, DOCK10, PRPH, SPRR2G, WASF3, PCDHB16, SNURF, IVL, TM4SF1, CCDC73, SEMA3D, SYNE2, MAF, C3, THRB, DKKL1, CFH, CYCS, CILP2, CPNE7, RGS3, CTSW, SMPDL3A, ALX4, SVEP1, KIF1A, PP2D1, SNCAIP, SLC4A4, PRR15, RASGEF1A, ITGA2, DUOXA1, SHISAL2B, BICD1, HOXB3, HLA-DQB1, SYNPO2, PIANP, CTNND2, BMPR1B, TMEM117, FZD10, PTPRB, EPB41L3, ALCAM, DSP, POU3F3, BTBD6, GGT5, PM20D1, PNLDC1, FADS6, SDK1, EZR, CLMB, HMCN1, ST8SIA2, HDDC3, NRIP3, CLU, CCL17, PLD5, MFAP3L, TNFRSF11B, SYCE1, KCNK1, GAP43, FUOM, KDM6A, TNNT2, CCDC141, ATP1B1, KANK4, IGFBP4, GPSM3, SEMA5A, TBX15, TMEFF2, FAXC, ADAM23, RASL11A, DLX2, ITGA6, B4GALNT1, PRKAA2, PEG3, FLT1, SLFN13, SNX32, CDKN1C, LMO7, SCG2, GAS7, SLC16A2, AMN, LTBP4, PGAM2, MMP19, SEMA6D, MTUS2, ADAM12, RAI14, EGFL8, SLC39A4, DPF1, MEGF6, CD80, AMDHD1, OTUD7A, IGFBP6, ETNK2, KCNT1, DUOX1, RTL6, SNRPN, SLC7A3, PLEK, HECW2, ITGA7, UNC5A, SERPING1, ACVR1B, STBD1, TFRC, TSPAN12, MAP3K13, MEIS3, SELENBP1, IL36R, KALRN, MFAP2, CISH, GPR68, TEX15, RUNX1T1, NEU3, ADAMTS14, MAB21L2, EHD3, MGAT3, CNTNAP3, PLEKHF1, PRSS12, CPXM1, PLAC8, ITGBL1, SAA2, CXXC4, GPNMB, SP6, ATOH8, SLIT3, PCDH9, NXPH1, LCE1B, TMEM37, TMEM221, NPR1, GLI1, HSD11B1, TBX4, CFAP45, LOXL4, ZFHX4, SEMA7A, HAL, ID2, MMP16, NLRC3, TMEM132C, C6orf132, CHST7, WDR86, RETREG1, NPR2, TMEM215, GALNT18, FOXL2, CPQ, IRF6, BOK, PNMA8B, UBA6, CPE, ZDHHC2, AASS, ANGPTL4, FGF10, GATM, SFRP2, BCAP29, LIMCH1, PKP1, CNTFR, CCDC125, MATN4, COL4A3, ARHGAP45, HOXB2, LRTM2, TMEM176B, CORO2A, RAB37, RBM20, ECSCR, IGLON5, WSCD1, RORC, CADM1, N4BP2L1, ISLR, PLCXD2, FOSB, ARFGEF3, MMP3, CMYA5, PCDH17, CNKSR3, CLDN15, ENTPD4, AIF1, OLFM2, FAM110C, SLC43A3, PDZD2, ME3, AVPR1A, RNF11, KLHL30, PCDH10, KRT80, PRDM6, FAT2, ARHGAP22, PRSS56, FMOD, GPR88, RGS16, MEIG1, MANSC1, TLL1, ID3, PEX5L, TCF21, IFNLR1, CSGALNACT1, PHOX2A, EPS8, HLX, MYLK, H6PD, GNAI1, HCK, PPP2R2B, FGF2, BPHL, B4GALNT2, PYCARD, IDUA, FRMPD1, CCDC68, IGFBP5, ADAMTS20, RIMS2, ST3GAL1, EREG, FAM241A, S100A4, STAC, SORCS2, IL6, ZNF467, MYO10, GDF15, MT1H, SDC3, NOS1AP, C1S, GALNT17, HOXA5, STEAP4, FOLR1, DGKI, HEG1, SRRM4, FOXP2, NDRG1, GSTM5, COX7A1, BCL11B, KLHL29, SOD3, SLC13A4, RIMS1, SMAD9, THBD, MGP, SERPINA3, KRT18, EMILIN1, DCN, RGL3, STAP2, ABTB3, NKX2-3, PPP1R9A, NID2, DPEP1, GRM8, RAP1GAP2, RAB6B, TNIK, DUS2, KCNS3, DAAM2, LTBP1, HOXB4, SEMA3G, APOO, HLA-B, AUTS2, ART3, FAM89A, MAP2, PRDM16, POU4F3, ACSBG1, RAB27B, ANGPTL7, GUCY1A1, TEK, SLC7A5, SFRP1, PCOLCE2, CCDC8, PDGFRA, NPR3, TGFBI, KCNC3, PTP4A1, SOX13, FAM43B, GBP2, NFATC2, PPL, FAM180A, TUBA8, FSTL3, RNF152, COLEC12, TF, AMPD3, GJB4, SCARB2, MSRB2, FGF5, RANGRF, NPAS1, SLC22A15, APOE, ELAPOR2, BACE2, ADRA1B, NUP210, NECAB1, TLR5, SMTNL2, PODXL, AIG1, KRT8, GAS1, GJB3, BCAT1, FAM234B, CACNA1A, PPP2R2C, EML6, XDH, DPP4, INPP5D, VEGFD, RBM47, FAM184A, ST6GAL1, OLR1, SYT8, LPAR1, NFATC1, ADAMTSL2, PARVB, GLIS3, DSCAML1, SELENOP, SOX21, VCAN, IL17RE, TGFBR3, FRMD4B, CFI, RPH3A, C1orf115, CNRIP1, WNT7A, SH2D4A, ID1, TNC, PROSER2, MTSS1, ECRG4, ADGRB1
Column: pone.0159710.s007.xlsx-Table_S2-TABLE_S2_Genes_2-fold_dysregulated_between_Tgfbr3_and_Tgfbr3-_-_epicardial_cells_after_TGFβ1_incubation
Caption: Genes >2-fold dysregulated between Tgfbr3+/+ and Tgfbr3-/- epicardial cells after TGFβ1 incubation.Genes identified as being >2-fold differentially regulated between Tgfbr3+/+ or Tgfbr3-/- epicardial cells incubated with TGFβ1. Genes listed in descending order of significance for each of 2 biological replicates. For each gene, p-value, location in cell, and function are listed.(XLSX)  Click here for additional data file

Paper: PMC4978490
